Paper: PMC3741465
Gene lists read by software from the paper's tables and supplementary files (Rummagene). Names were converted to human gene symbols, whatever the organism studied; row order is not kept.

Column: fgene-04-00154.nxml--Human_ortholog_s
Caption: et al., 2013, with findings congruent to those presented in this study (see Table **4**)  A comparison between studies identifying yeast genes responsible for DMSO toleranceKAP123MRE11NTG1PAC10RIC1RRP8SGF11SIF2SPP1SWC5SWD3
Genes (34): HDAC3, COG6, COG8, H2AZ1, CXXC1, MEAF6, HIRA, GOSR1, COG5, SNAP25, TBL1X, VPS54, EP300, IPO4, NTHL1, YEATS4, VPS72, PFDN6, MORF4L1, MRE11, VBP1, CFDP1, USP22, SRCAP, WDR5, COG7, RBBP5, KAT2A, RRP8, ZNHIT1, CDC73, MRGBP, VPS51, ACTR6

Column: fgene-04-00154.nxml--Unnamed_2
Genes (7): COG8, MEAF6, CAMLG, GET1, KAT2A, ELAC2, COG5

Column: fgene-04-00154.nxml--Unnamed_3
Genes (7): RRP8, MRE11, CFDP1, WDR5, SPP1, ATXN7L3, RIC1
